Paper: PMC11284114
Source: Rummagene, which extracts columns of genes from supplementary tables. Genes are given as human symbols even where the study used another organism, and not in the table's order.

Column: fimmu-15-1415016.nxml-Table_2-Unnamed_0
Genes (8): CCL19, CD40, CDCP1, HAO1, HGF, OSM, REN, TNFSF14

Column: fimmu-15-1415016.nxml-Table_3-Unnamed_0
Genes (29): ACE2, AGRP, ANGPT1, CA5A, CCL2, CCL20, CCL3, CCL4, CD40, CXCL10, CXCL11, CXCL8, CXCL9, DCN, HAO1, HGF, IL10, IL10RB, IL18, IL1RN, IL6, PARP1, S100A12, SPON2, TNFRSF10A, TNFRSF10B, TNFRSF11A, TNFRSF11B, TNFSF10

Column: Table_1.docx-0-Unnamed_0
Genes (118): ACE2, ADA, ADAMTS13, ADM, AGRP, AMBP, ANGPT1, ARTN, BOC, CA5A, CCL25, CD244, CD274, CD4, CD40, CD40LG, CD5, CD6, CD84, CD8A, CDCP1, CEACAM8, CST5, CTRC, CTSL, CXCL6, DCN, DECR1, DNER, FABP2, FGF19, GDNF, GLO1, HAO1, HAVCR1, HGF, HMOX1, IDUA, IFNG, IKBKG, IL10, IL10RA, IL10RB, IL12B, IL13, IL17A, IL17C, IL17D, IL18, IL1RN, IL2, IL20RA, IL22RA1, IL27, IL2RB, IL36R, IL4, IL4R, IL5, IL6, IL7, ITGB1BP2, KITLG, LEP, LIF, LIFR, LPL, MARCO, MERTK, MMP10, MMP12, MMP7, NGF, NPPB, NRTN, NTF3, OSM, PAPPA, PARP1, PDCD1LG2, PGF, PRELP, PRSS27, PRSS8, PTX3, REN, S100A12, SELPLG, SERPINA12, SIRT2, SLAMF1, SLAMF7, SOD2, SORT1, SPON2, SRC, STAMBP, STK4, SULT1A1, TEK, TF, TGFA, TGM2, THBS2, THPO, TNF, TNFRSF10B, TNFRSF11B, TNFRSF13B, TNFRSF9, TNFSF10, TNFSF11, TNFSF12, TNFSF14, TSLP, VEGFD, VSIG2, XCL1
